Paper: PMC7724489
Gene lists read by software from the paper's tables and supplementary files (Rummagene). Names were converted to human gene symbols, whatever the organism studied; row order is not kept.

Column: CAM4-9-9064-s005.xlsx-Table_S2-Table_S2_Correlation_of_PGs_expression_with_tumor_immune_cells_infiltration_in_human_cancer
Caption: genes related to the PGs are PTGDR2, SULT1C2, HDC, HPGDS, B3GAT1, and TPSAB1 (Table **S4**)  Table S4  Click here for additional data file
Genes (224): KBTBD11 HS3ST2 BLVRB APOE RCOR3 GADD45A CHIT1 TMEM259 SCARB2 SCG5 ZFP36L2 IL5RA DNASE2B ABCB4 COL8A2 CD1E CXCR5 KCNK5 CD84 NUP107 PRF1 BLK ABHD2 PF4 SLC16A7 PTPN13 BLNK ZNF22 VWA5A MYO15B KCNH2 CD101 CD72 SMAD1 ME1 TKTL1 SYT17 MAF CLEC5A ZNF609 MYO7A TGIF1 DCSTAMP PPP1R2 POMT1 NAP1L4 PNOC MEF2C MLPH SGMS1 TAL1 ZNF91 PRR5 BACH2 ANP32B APBA2 DNAJB1 CCL7 PASK LEPROTL1 CLC SLC7A8 ELANE SIK1 SLC15A2 CD163 FABP4 TCL1A FDX1 KIT SEC24C THUMPD1 MAOB GZMM MSR1 PTGDS FN1 ACACB CSF1R SPIB PREP ICA1 HLA-DOB SIAH1 SCG2 BCAT1 MPO TSC22D3 H4C11 PRG2 KAT6A CCR3 CR2 NR0B1 UBE2L3 THBS4 ATF2 RPA1 LIME1 PVALB GALC HEY1 KLF9 SULT1C2 CTSG TMC6 PHF10 LDLRAD4 LMAN2L MS4A2 QRSL1 CALB2 H1-2 PDXK THADA B3GAT1 HPGDS ABCG2 OSBPL10 COLEC12 MS4A1 CAT CDKN2AIP TOX COCH SLC24A3 TACSTD2 CD1C CPA3 MMP12 ABCC4 THBS1 CXCL5 VASH1 MYO6 FLT3LG ABT1 CTNS RNASE2 TSHR PDCD1 GPC4 HRH4 TBCC TNFRSF17 RAI14 GNG7 SLC25A12 SH3TC1 SRSF10 FAM111A ZNF764 NUDT9 SLC18A2 CXCL13 FZD2 HDC CH25H MAGEH1 CD8A GATA2 CYBB VAMP2 MICAL3 CCR9 GM2A GLDC PPM1H PPP2R5C CMA1 BORA ATG7 CD1B FCRL2 HAUS3 GUCA1A ASF1A ADCYAP1 CEACAM8 CAMLG EMP1 SF1 CHI3L2 RBM3 CLEC10A CD19 CYSLTR2 ELAPOR1 SMPD3 SRSF7 MS4A6A PPARG SIGLEC6 TIPARP MS4A4A SLC7A10 ICOS BATF GOLGA8A TPSB2 PTGDR2 PTGS1 RRP12 MARCO BCL11A CHGB HES1 DDX50 STK39 CHI3L1 CDK5R1 F13A1 PCOLCE2 ST8SIA1 CD1A HPGD CTSK SYNJ1 SCN3A FRYL RAP1GAP SIRPG LRBA TPSAB1
